Paper: PMC12008712
Source: Rummagene, which extracts columns of genes from supplementary tables. Genes are given as human symbols even where the study used another organism, and not in the table's order.

Column: mmc1.pdf-1-Symbol
Genes (46): ADCY3 APOE ATR BLM BRCA1 BRCA2 BUB1B BUB3 CCNA2 CHEK2 CXCL1 E2F1 EEF1E1 EHMT2 FOXM1 GDF15 HDAC1 HELLS HSP90AA1 HSPD1 IGFBP3 LMNB1 MMP14 NUDT1 PARP1 PCNA PDGFRB PLAU PLAUR POLA1 POLD1 PRKDC PYCR1 RAD51 RAE1 RECQL4 RFC4 SERPINE1 TCF3 TFDP1 TIMP1 TNFSF11 TOP1 TOP2A TPP2 WNT2

Column: mmc1.pdf-2-PIK3CB
Genes (49): ADH1B APOC3 BAX BCL2A1 BCL2L1 CARD10 CCL20 CCL21 CCL4 CD14 CD55 CDKN2A CREB3L1 CTNNB1 CXCL6 ENO1 EPS8 GHR GSS HK3 HMGB2 HOXB7 IL2RB IL2RG ITGA2 MDM2 MIF MMP12 MMP3 MMP7 NBN NFKB2 NRAS PDGFB PSAT1 RELB S100B SOD2 SST TFAP2A TNFAIP3 TNFRSF11B TNFRSF1B TNFSF13B TP53 TRAP1 UCP2 VCAM1 VEGFA

Column: mmc1.pdf-3-ERBB2
Genes (6): ADCY5 CLU CXCL5 MT1E MYLK PRKAA2

Column: mmc1.pdf-4-Symbol
Genes (40): ABI3BP ADAM33 ADCY5 ADH1B ANGPTL1 AOC3 BOC C7 CHRDL1 COL14A1 CPE CPXM2 CYP1B1 DPYSL3 EFEMP1 FHL1 HSPB6 HSPB8 LMOD1 MFAP4 MGP MRGPRF MYLK NGFR OGN OMD PDLIM3 PGM5 PLN PODN PRELP PTGIS RGMA RSPO3 SFRP1 SPARCL1 SPON1 SYNPO2 THBS4 TNS1

Column: mmc1.pdf-5-GNAO1
Genes (9): CYBRD1 FBLN5 FGF7 GFRA1 INMT MEOX2 MSRB3 SELP SLIT3

Column: mmc1.pdf-6-Master_regulator
Genes (12): BCL6B ELK3 HEY2 MEIS3 PRDM11 PRRX1 RARA SNAI2 SOX7 SRF TBX2 ZNF532
